Paper: PMC12422191
Gene lists read by software from the paper's tables and supplementary files (Rummagene). Names were converted to human gene symbols, whatever the organism studied; row order is not kept.

Column: sciadv.adr7174_sm.pdf-0-Unnamed_1
Genes (13): CD3E, MS4A1, JCHAIN, CSF2RA, GADD45B, NR4A2, DUSP2, CLEC10A, IL32, CD1C, ETS1, LRP1, FCGR3A
